Paper: PMC7873311
Source: Rummagene, which extracts columns of genes from supplementary tables. Genes are given as human symbols even where the study used another organism, and not in the table's order.

Column: 41598_2021_83016_MOESM2_ESM.xlsx-SupplementaryTables7_SDS_CpGs-Unnamed_10
Caption: were confirmed in 757 combinations (nominal p < 0.05) (Supplementary Fig. 9c, Supplementary Table **15**)  Supplementary Information 2
Genes (100): PANK4 TRMT9B DEPDC1B DAB1 HPS4 CD68 SMAD6 DGKD CD55 ABCA9 CLIP2 SCIMP SLC2A1 PTPN6 DNMT1 CD82 TOP1MT SKIDA1 ZNF274 TAFA5 BEST3 LAMA3 MAPK1 CD34 NCK2 ANAPC16 WIPI2 LIMD2 PDE4DIP CISH GPR62 PATL2 TRIM46 CA5A CCR6 ITPKB SYNGAP1 CCDC24 KCNQ1 CFAP210 BNIP5 SLC15A4 BANP CEBPE FOXL1 PIM1 COL25A1 FTO TSC22D4 CDC14A DNASE1L3 MACC1 DYNC1LI2 FARS2 TLCD4 FCGR2A PLXNA2 SLC6A16 RBM20 RUNX3 CYB561A3 BCAR3 HEMGN GTF2E2 RGMA LMTK2 TRERF1 SEPTIN11 NOP53 TAGAP MYEOV RASA3 SPOCK2 CBFA2T3 DTX1 SIK3 PRR15 EHD3 MAD1L1 SKI NCF4 SYNE1 JDP2 KLF3 ZKSCAN7 LRRIQ4 MTHFD1 ARPP21 TIE1 SIGIRR GIMAP8 SELPLG NUP50 FLNC ZNF692 CCNY ETS1 ARHGAP17 FBLN7 CANT1

Column: 41598_2021_83016_MOESM2_ESM.xlsx-SupplementaryTable11_GA_Exp-Unnamed_7
Caption: were confirmed in 757 combinations (nominal p < 0.05) (Supplementary Fig. 9c, Supplementary Table **15**)  Supplementary Information 2
Genes (1319): VPS52 BAG6 GZMB ABCE1 CYTIP IL1R1 MTA2 PRPF8 MIA3 UXS1 GP5 SECTM1 SP3 HLA-DMB RNF130 LIAS SCAMP1 PEX14 AKAP13 CTSK CNNM3 ZNF577 OSBPL6 GET3 AGAP3 ZBTB48 AUTS2 SLC4A11 RNF208 GADD45GIP1 GPR19 ZKSCAN3 UST ELAPOR1 PRLHR SMIM1 LRRC75A CD300A ABI3 NAT10 GPR132 REXO1 TTC7B RNF149 PXMP4 PPP1R21 BTBD3 B3GNT2 LRP2 ZBTB46 S100A6 HGD CACNA2D4 TMEM225B LRRC2 SCAI CLIC3 XAF1 SAMD14 TMCC3 GUCY1B1 GMPR CEP68 AKNAD1 ITM2B ZNF25 FBXW9 CHMP3 SUSD6 HMGA2 ADCY9 CCDC149 ADAP1 HDAC4 BIRC3 FAN1 PTBP3 GPR171 MEX3B NFIB GGN ANTXR2 CDT1 SLAIN2 HIPK3 TNFRSF14 TANK KCNQ1 CYRIB WFDC1 DCAKD ITGB1BP1 ZNF280D BUB1 THUMPD1 C1QTNF6 AREG WDR47 LCE1C TEDC2 SLC16A7 MTERF4 EIF4E CFAP36 FRMD4B RNF112 KDM4C NUAK2 SNTG2 CCNE1 ZNF343 LGALS2 GINS2 TCF15 FRYL CD2 RERE UTP11 ANKRD37 DDIT4 GFUS TNF LSM2 GALE ZNF141 HSPB3 LPGAT1 CHRNB3 SLC18B1 TRH TUBB4B MOB3A WNT1 TBC1D10C HLA-A SLC8A1 NMUR1 TCFL5 GCNT4 SUSD2 PARP12 IL18 CKB SH3TC2 MAP3K1 EPHX3 SUN1 C1QTNF4 PTPRK ZNF621 CIZ1 CLDN4 TSPAN9 F2RL3 TRIM45 PSTPIP2 UCK2 ACAP2 RNF145 CD7 LRRK2 CC2D1B TRIP13 EXTL3 SDCBP PKN2 GZMH PPT2 HERC5 TMEM63C TGFBRAP1 IFI44 KCNQ5 MAP1S DOK4 STMND1 EIF2AK2 CDKL3 ADPRH CDK13 MAPK11 GAL VASN PPARA GPR135 ATP1B1 TMC6 B2M TMEM163 SLC6A16 AFF3 ARHGAP12 KISS1 UNC5CL P2RX5 PARP4 TNFRSF1B FASN FAAP20 EGLN3 CXCR2 TYROBP UBXN2B RAB20 H4C6 LGALS12 AXIN1 LRRC59 LINGO3 OSM DUSP14 CPD PLAAT3 KCNH8 CLEC2D RNF111 ID2 CENPF AP2M1 MPEG1 GNGT2 CELSR1 CFLAR CIMAP1B WNT7B DPEP2 SAMD9 FNDC3B PDLIM1 VSIR RBM5 PRELID2 DECR2 FGD4 OXER1 RRP7A LRRC26 LMNA ST8SIA4 PHGDH DYNLT1 NIN H2BC14 CFAP70 NKX2-3 ZCCHC14 ZFP36L2 ISYNA1 MIB2 LYSMD4 SLCO3A1 SOFU1 BRD10 CYP27B1 TUT7 TRIM56 PARP9 RDX IGLL1 MAPKAPK3 LGALS4 LEPROTL1 ZSCAN16 LEFTY1 SLC37A2 LMBRD1 ZBTB4 MFSD2B ELOB KLF9 PRSS23 HBE1 CD302 LTB4R GTF2IRD1 EHD3 BAMBI CRISPLD2 USP22 NINL DGKQ ST6GALNAC2 DLGAP4 MMAB SLC12A4 NR2F6 LMTK3 PFDN5 LTC4S KRT19 AKAP11 EFHD2 TRPS1 CRLF3 NCK2 RIPK3 RTBDN MAP3K8 ECHDC3 MRPS15 LIN28B BAG2 CR1L OBSL1 CALML5 PTGDS ABHD17C RUNDC3A SCML4 R3HCC1 UTF1 CENPW UBALD1 TRIP10 MFAP4 PLCH1 APBA2 ALOX12 CCDC86 INPP4B BMPR2 RMI2 MGP DOCK5 BAIAP2L2 CAV1 GNLY TRIM4 MX1 TUBA1C IL4I1 TESK1 RBPMS2 MARCKSL1 TTK CRYGD ATOX1 LEMD3 TIMD4 CLEC4E CRYBG3 RHAG E2F5 ITGAL DMXL2 GADD45G POFUT1 CD300C NF1 CTNNAL1 EVA1C NID2 CTTN LARGE2 TMEM154 LCAT LITAF ZBTB22 C16orf95 GIMAP4 KLF12 ARNT2 LMO7 COL24A1 DCTN2 AHNAK ZNF250 NGF CAVIN1 TBC1D10A IER5L TEAD3 HNRNPM C1orf56 DOK6 TNFRSF6B BICRAL TRIM62 PPT1 CA1 CHAC1 CENPE RTN2 SIK2 UNC93B1 CAPN2 SRXN1 CLMN AP1M2 MFAP3L NRG1 WNT10A AQP10 ACCS PROSER2 ARHGAP18 CD48 KRT18 C16orf86 LRFN1 COL5A1 HLA-G FKBP1A RASL10B GFY PTTG1 BTBD9 SMIM5 CHSY1 MAP4K2 SP140 RASGEF1A SPON2 ZNF521 PGGHG GCFC2 SAT2 IFT38 PRG2 CDC42EP2 PLEK2 TAL1 PRF1 VIL1 DOCK9 TCN1 PTPN4 KLHL23 PCDH1 NLRP6 ADHFE1 SLC37A1 MYBPC3 EGLN1 ALDH2 HLA-DOA MCRIP1 IDH2 GOLM2 RABEP2 RPAP2 NAMPT PXDN LTBP3 TSPAN14 AZIN2 ANKRD17 ELMO3 TM6SF1 CDK2AP1 H2AC17 FPGS WDR19 KIF17 LDHD CCDC6 RNF135 RIIAD1 EMX1 CPXM1 IL1RAP LY6G5C HYAL3 APLP2 TLCD5 TIMP2 TFPI2 DDX60 MFAP5 TSPYL1 ASAP2 TTYH2 SMO OSBPL5 ZC3HAV1L PEBP1 PBK RAB32 GSTA4 PTGS2 AGTPBP1 SASH1 TREML1 COX6A2 FOXP1 CAPN13 PLXDC1 CDC25A SHD OAZ1 KRT81 PCBP4 DOK7 TMEM268 CNR2 TRPM4 SEC31B TPM1 EBF1 PLBD1 OXNAD1 CFAP161 ZC3H12C CELA1 PTK6 AK5 SELENOP FKBP5 CEP85L CAVIN2 FGFR3 EPSTI1 EMID1 TMEM9 LY86 ENTPD5 TBC1D4 ADAM23 DPY19L1 MEST IGF2BP3 EVI5 DEPTOR KLHDC3 LGALSL PTGER4 IL1B HEMK1 HRC LHFPL2 SLC49A3 CDK5R1 NDUFB7 FLNC ZC3HAV1 CDC7 HAMP PRDM1 CDR2L ZBTB20 LMNB2 NKAPL SEMA4D MCRS1 ACACB MICAL3 GIMAP1 SP100 NT5DC2 MAPK8IP2 F5 TMEM8B ACTR10 LIMD2 SPPL2B VWF PLTP NOL3 VANGL1 MEGF9 PYGM ADPRM NPY UTRN KCTD10 IGF2BP2 SRM LYN ZNF251 TEF SLC24A4 KANSL1 KDM4B LYL1 PIK3IP1 CD72 ITGAX VCAN CHST2 S100A10 CTXN1 TFR2 TNK2 H1-1 P2RX7 OLFML2A RSU1 CSAD AUNIP PEMT ZBTB14 CDCA7 ATM HLA-DPA1 PRKCE CENPU TET1 SNAPC4 SZRD1 NEDD9 KICS2 AXIN2 TJP2 HELZ AKAP10 MX2 GJA4 RFX7 ACKR3 HLA-DRA CAPS KCNK5 UBAP1L CALU USP4 GJD3 KLF2 ARL14EP TRAPPC9 ICMT PXYLP1 CLEC11A BACH2 KRT8 FCHSD2 ZFHX3 PATL2 GABBR1 LRFN4 ISG20 AP2A2 TIGD3 NOD2 FGFBP2 DTL NCF2 VWA1 PEAK1 ALPK1 KCNH2 LILRA4 ANO9 SLC38A10 RGL2 PLCG2 SP140L IFI44L APOBR LAPTM4B PCBD1 PXN TAGAP HERPUD1 FAM178B YWHAQ RBM47 C17orf67 GARIN5B TRAF3IP3 LAMC3 C6orf132 TMEM71 PRKAG2 SPAST ZNF17 CA6 NPAT HLA-DMA WNT3 SVEP1 MCM2 TK2 DAP NENF GAPDH FGD5 RPS29 QPRT TNRC6B SNRPE TM4SF5 SNX29 PTPRN CMKLR1 CPNE7 RAB36 PPP3CC CDKN3 DUS1L PLAAT4 ASB3 ZNF836 SRPK2 KLHL3 STARD9 DOCK8 ADORA2B GPD1 NOC2L PIN1 SOAT1 GINS1 ABCC3 C6orf47 RNF217 FSCN1 RAB25 PDGFA BEND4 RILP MRNIP FRA10AC1 PRRT2 ABLIM3 MPL CUL9 MAP2K1 PPP2R2D SCAF4 MAK APCDD1 STK11IP PTEN CLASP2 SCPEP1 SEL1L CD55 UCN AMDHD2 CTSA ACBD4 ITGB3 RALGAPB CD1D SAMHD1 ZFYVE28 MKNK2 MACROD2 EIF3H MXD3 CYP27A1 TNFSF13B DEPP1 SLC41A3 SPDL1 STK32C CD8A TRIM22 ANKRD66 SPACA1 ZNF438 DCAF5 ZNF862 TIMM50 GP9 CD163 RIC1 IFIT1 MPP7 SMAD6 CEMIP2 PDXP AGBL2 CYP2U1 GTF3C6 PCSK6 KIF13B MBNL2 TIE1 GOT1 STON2 TNFAIP2 APPL1 C10orf105 KIAA0232 TEK MYLK3 NDFIP1 PHF2 THBD CPQ LHPP AGBL3 SMOX ZNF532 SLC6A6 HPCAL4 NOBOX ACRBP DPYS FIBCD1 GH1 RSPH9 STAR TLR5 S100A9 ETS2 PTPMT1 MYOG ARHGAP26 TNNI1 LMO4 ESAM PARP14 SLC35D3 RAB3C SYNE2 ASCL2 PAPLN TSHZ3 AGPAT4 NRGN RALGPS1 ENTPD1 CEACAM8 CKM PPP1R3E GBP3 KRT72 ARHGAP45 RPS27A PAFAH1B1 LETM1 SULT4A1 CHST14 EDAR PICALM CD44 CYTH1 FRY C6orf136 COL9A3 HLA-DPB1 SH3BGRL2 TLE2 MRPS12 ESYT2 KLF3 CHMP7 TBX10 MYH3 SMCHD1 NANOS3 AKNA MAP3K20 ACY3 MAP3K6 TXLNA ACSL1 EMILIN1 LGALS3 EXOC3L4 ADGRA2 RBM19 CDC20 RAB19 TPM4 TSPAN1 MGLL BTLA SLC22A15 KLF13 CCSER2 YWHAE RPL22 GCHFR POP7 RSPH14 CSF1 ZNF563 WASF3 SQOR IL4R GCSH ACOT7 DLK1 PSME4 EIF4E3 POGLUT2 ATXN10 CREBBP DDAH1 KRT2 EFNB2 H4C11 EGF DUSP15 IGF2BP1 THOC6 HMGN1 MYO1F THADA TAF3 IL17RA GNG8 FSTL1 NPEPL1 E2F1 LDAF1 SARM1 DDX46 SCAPER FGL2 RCVRN APOC1 STK10 IL2RA PLSCR1 PTPRE LY9 PLD2 GNA13 COL23A1 FBF1 LRRC32 PLEKHA6 DENND4B PIAS1 TBC1D9 AP5Z1 FBLN1 RCBTB2 PRPH TRAPPC10 NMB ZFTA TRAIP SELENON AMIGO1 PPP1R14B POU3F1 PIEZO1 P2RX1 RAB27B CNKSR3 MAP7 LIN7B TMEM86A ACR RSPO3 CAND2 TRIP6 HDGF IRS2 SLC25A15 CEP350 AMDHD1 IPO5 PNMT REEP5 CABLES1 PALM FIGNL2 ZNF652 CILP SLC12A7 QPCT ZNF608 BCL2 TFEB TMEM43 HLA-E CLU PTGR3 P4HA2 ABHD3 CHML LEAP2 TRABD2A APBB1IP USP15 GRB7 LIN9 MCTP2 FJX1 PLXNC1 C16orf96 CD84 KRTAP10-8 IPCEF1 MCM6 BTN3A1 SMAP2 P2RY1 HMG20B SEC11C ACTN3 RIN2 MYOM3 FOS SAP30 SIK3 GP1BB ZSCAN18 WIPF3 PRTFDC1 CHST13 HOXA9 SEMA4C CALCOCO2 TUBE1 PREX1 STX12 PWWP2B DIPK1B CCDC3 RTP4 EXOSC4 UAP1L1 SMIM29 LIF RCC2 BEST1 TARS3 GPR18 TUBB1 PARP2 PPM1K ARHGEF10L DTWD1 WDR27 FOXN3 ATF7IP PKLR STX4 WDFY3 VAV3 ZNF264 WNT3A UBE2B GASK1B MPDU1 HLA-F SPARC VARS1 MBD2 PBX1 TMEM201 RNPEP MMP15 SS18L2 ZNF516 KIF2C CNRIP1 TLCD3A DNM3 ZBTB18 ZNRF1 MAP1A MAP9 UBAP2 HSH2D LRP12 FGD6 SLC15A4 CHAMP1 PLPPR2 TNFRSF8 CHD6 ADGRB1 C2CD5 PRDM2 TREM1 PKDCC FXYD7 BBS2 IL7 ANKS3 UVSSA ACTBL2 TMEM176B NTNG2 LY6G6D CLDN3 PA2G4 PDCD2L PRKCZ SLC11A1 RCN1 GDAP2 NNAT KRT7 FZD1 HAL FAM81B XRN1 RPN1 SNX10 GLIPR2 ARHGEF3 JAZF1 MKNK1 CDKN1B CDH23 TOP2A ATP10A PDGFB FCER2 GGT7 KLF4 ETS1 RRM2B NYNRIN REV1 ZBP1 ARRDC5 TROAP PPP1R10 FAM13B DIP2C LOXL2 GAA BEND5 CARD11 PDLIM7 PNRC1 ALKAL2 CBX7 WNT11 LINGO4 POU6F1 MCM5 SYNJ2 FAAH SMARCB1 SORL1 CLIP2 SSRP1 ADAM8 NDUFA11 KEL PLIN5 CD40 UIMC1 CAPZB C1orf162 XPO6 ZBTB44 PRXL2A APBB2 METRNL SPOPL TUBB MTURN SLC41A1 ATG4C NEK6 MRPL23 CLIP4 IRS1 IKZF1 CAV2 SMYD5 CHAF1B TRAT1 RNF169 STX2 PHLDB1 DEPDC1 PGA3 TBX21 UBR2 ABHD15 RBM43 ICAM5 HELB MEIS1 ALOX15B BST2 APH1B SIX5 KCNA3 RFWD3 ZNF786 KCTD12 SPMIP6 DHX34 CENPH SMARCD3 STK17A IRF8 S1PR3 VPS26B ZG16B C3orf52 ITPKB SRC UROS CSRP1 KIT DHX58 GRIN3B SET FOXO6 PDIA5 ANGPT1 CHPF DHRS11 MAP1LC3A SACS RXRA EXOC3L2 RCOR2 HIGD1A SLC4A7 TIMP3 ANGPT2 ESD TEX261 HS6ST1 ACTR3B MALL VAPA LAMB2 LIX1L AAK1 FAM117B SOCS1 MEX3A NFIL3 ITGB5 TPK1 H3C6 ZNF19 ADARB1 VDAC1 HSPBP1 ST7 PTPRC CRABP1 ZFAND4 ZNF266 ZHX2 ANKRD55 SLC46A3 FZD9 HOXA4 EXOC6 JAML C1orf21 GNG11 LMCD1 TCEA3 KLHL8 PLEKHA5 ZSWIM6 ABCC4 CDCA3 MYL4 SPOCD1 ARHGAP22 LTK CCN1 KIF14 CYTH4 EHD2 HIF3A NDE1 RNASET2 ZNF23 OGFR ABHD5 MRPS2 SELENOF HS3ST3B1 CYP1B1 TNFSF8 ZNF428 HPDL TTLL11 SLA2 BCAT1 GPATCH1 KIF11 ELOVL7 NAA38 GIMAP2 ARK2N DES UHRF1 SEPHS1 ARHGAP21 SLC35F6 UBE2F OSTM1 TRIP4 CRIP3 PDGFC SLC22A11 PAX8 PITPNA ATP11B LY96 SPATA6 CNNM4 IGF2 MYOM1 COX6C ITGA2B FBXL16 IKZF3 CAMK2D POLQ ADI1 PTGS1 CDCP2 VAMP2 NEUROG3 TOB1 RPL30 ZNF236 PLXNB2 ODC1 ZNF853 EPB41L5 CCDC170 CYTL1 CACNA1H TWSG1

Column: 41598_2021_83016_MOESM2_ESM.xlsx-SupplementaryTable15_Meth_vsExp-Unnamed_3
Caption: were confirmed in 757 combinations (nominal p < 0.05) (Supplementary Fig. 9c, Supplementary Table **15**)  Supplementary Information 2
Genes (230): TMEM8B MFSD2B NME7 CA1 HLA-DPA1 ANGPT2 RBM47 MX2 ZNF710 PRG2 TRABD2A NENF PARP14 PPP3CC RBM43 DHX58 FBLN1 CDK2AP1 ATM PTGR3 SPATA6 TIE1 HYAL1 PTEN ZFYVE28 OSM TRPS1 AGPAT3 RAB25 DOK4 NOL3 INO80 ESAM TAL1 CYP2U1 KLHL8 FRYL USP4 COL23A1 F2RL3 ITGAM PPM1K TEAD3 UCN C6orf132 PNMT ANKRD12 AMIGO1 IRF8 VWF PLTP TREM1 MAP3K20 PARP12 DDAH1 P2RX1 AHNAK EBF4 IGF2BP1 TNFRSF10A KEL TRIM22 SUN1 SLC8A1 COL5A1 PLSCR1 EFNB2 PIEZO1 NGF PALM DLK1 PHGDH WNT3 PPP1R14B SMARCD3 PRDM2 CLMN ZNF652 EIF2AK2 RAB3C PFDN5 SYN3 PTGER4 KLHL21 FGFBP2 CLIP2 PATL2 TNFAIP3 NEDD9 NT5DC2 TNFAIP2 PTTG1 QPRT OSBPL5 FSCN1 PRTFDC1 COL24A1 STX12 MFAP3L EXOC3L4 SPON2 POLA2 SHBG ENTPD1 PTGDS GJA4 MYBPC3 E2F1 CNRIP1 MBD2 CDH23 LOXL2 PLCG1 PXMP4 PBX1 HLA-DPB1 ZSCAN18 TET1 CYTH1 PCBP4 VANGL1 HDAC4 FXYD1 SMCHD1 CA6 RASSF4 GARIN1B LTBP3 TAS1R1 ASIC4 IFI44 MYLK3 WFDC1 FPGS ISG20 OBSL1 CLIP4 GALNT6 CFLAR DOK7 ATP1B1 EXOC3L2 CHAC1 ACACB PA2G4 TYROBP SIK3 MACROD2 ZNF438 MTURN PTPRE EHD2 CCNE1 LMO7 WNT11 CYB5D1 RPL23A ACSL1 SLC22A15 ZSCAN16 SLC25A15 CAVIN1 DIPK1B RNF112 TMEM163 RARA STAB1 SLC12A9 SMO TBXAS1 RCOR2 UNC93B1 CDKN1B PLPPR2 CNNM4 ABHD5 FNDC3B LRRC75A ZCCHC14 EGLN3 PRDM1 LGALS2 HLA-F MBNL2 OSBPL6 SECTM1 LMO4 WNT10A LRRC59 TUBB GTF2IRD1 SLC24A4 APOC1 S100A10 SARM1 SLC12A7 RCBTB2 AKAP11 FGFR3 MALL PLEKHA6 CARD11 CDC42EP2 GABBR1 FLOT1 C10orf105 LIF GP9 KRT72 RBPMS2 GGT7 TLE2 TBX10 BAMBI PLXDC1 ARHGEF10L TSPAN14 GABPB1 KCNA3 ZSWIM6 SNX29 RASGEF1C TNS1 KIF13B SP140L LAPTM4B GAL CCDC149 ARHGEF3 CTSA

Column: 41598_2021_83016_MOESM2_ESM.xlsx-SupplementaryTable15_Meth_vsExp-Unnamed_7
Caption: were confirmed in 757 combinations (nominal p < 0.05) (Supplementary Fig. 9c, Supplementary Table **15**)  Supplementary Information 2
Genes (251): STX12 PLPPR2 HDAC4 TEAD3 DEPP1 HLA-DPB1 RBPMS2 CDCA7 PA2G4 CAV2 OSBPL5 SNX29 LY96 TTC7B FRMD4B EFNB2 TIMP3 NPAT NOL3 SUN1 ABHD5 LGALS2 COL5A1 CDKN1B PHGDH FGFR3 NGF SMARCD3 MYLK3 ZFP36L2 AZIN2 CLMN PARP14 LTBP3 OBSL1 CDK2AP1 LOXL2 SLC22A15 RBM47 EXOC3L4 ANGPT2 DOK7 TBX21 PRKCE RNF112 FBLN1 NEDD9 NAA38 KIF13B DDIT4 GJA4 TUBA1C ZNF516 PXMP4 DIPK1B CA6 GAL WNT11 CFLAR TFPI2 TLE2 PALM MFAP3L PRDM2 MYBPC3 FSCN1 FXYD7 LIN28B ZFYVE28 UBAP1L SELENOP PATL2 CPXM1 CHPF SLC24A4 WNT3 SLC25A15 TET1 IGF2BP1 PTPRE PFDN5 MX2 VWF CYP2U1 ZNF652 TMEM8B WNT10A SPON2 SECTM1 AKAP10 SP3 PTEN ZNF23 CYTH1 SAT2 GTF2IRD1 SMCHD1 EIF2AK2 EHD2 EGLN3 OSBPL6 ATOX1 WFDC1 USP4 PPM1K MTURN DLK1 TMEM163 PLSCR1 PRG2 KEL ZSCAN18 MAP7 CKB COL23A1 C16orf95 CELA1 QPRT ICAM5 PRDM1 NT5DC2 ACACB CALU AKAP11 PTGDS CCDC149 FGFBP2 P2RX1 HLA-DPA1 C6orf132 PLEKHA6 PTTG1 CAVIN1 CNRIP1 PIEZO1 KCNA3 TAL1 TUBB SMO ESAM DOK4 MALL ZSCAN16 TIE1 CTSA TRPS1 PTGER4 RAB3C USP15 IFI44 KRT72 PLXDC1 COL24A1 RBM43 FRYL ISG20 PARP12 SLC8A1 VANGL1 DDAH1 ENTPD1 UNC93B1 E2F1 TBX10 EXOC3L2 VAV3 APOC1 LRRC75A BAMBI PPP1R14B DHX58 PLTP HLA-F PNMT CHAC1 SARM1 MFSD2B CDC42EP2 LIF IDH2 SLC12A7 SPATA6 RCOR2 LRRC59 AKAP13 GP9 PCBP4 CLIP2 NENF STON2 MBD2 LMO4 RCBTB2 C10orf105 IRF8 SP140L ARHGEF3 ATP1B1 CNNM4 CCNE1 AHNAK ARHGEF10L CA1 ST7 S100A10 ZCCHC14 ZBTB48 RAB25 CLDN3 TYROBP CARD11 LAPTM4B MAP3K20 PPP3CC HYAL3 GABBR1 KCNH8 AMIGO1 SOCS1 TREM1 KLF2 UCN ELOB CRYBG3 TSPAN14 TRABD2A ITGAX ZSWIM6 F2RL3 CENPU TRAPPC10 TWSG1 CAV1 TRIP6 RNF130 GGT7 PTGR3 KLHL8 MACROD2 MBNL2 TRIM22 LMO7 FPGS TNFAIP2 CLIP4 OSM ZNF438 PBX1 SIK3 PRTFDC1 FNDC3B

Column: 41598_2021_83016_MOESM2_ESM.xlsx-SupplementaryTable18_Cor_CB_PB-Unnamed_4
Caption: were confirmed in 757 combinations (nominal p < 0.05) (Supplementary Fig. 9c, Supplementary Table **15**)  Supplementary Information 2
Genes (885): PSD4 P4HA2 M1AP ZNF786 FBXO17 HOXA2 SMIM8 STXBP2 KCNQ1 TACSTD2 POFUT2 KDM5B GLRX SH2B2 PLEKHM3 PHGDH MFSD6L TTYH1 BCAR1 SOX8 AMN SLIT3 STIMATE ANKRD54 FOXK1 PIEZO2 C1QTNF1 ACP1 IL17D HOXC10 ANKK1 FNDC5 TAP2 CERS2 TNFRSF4 FGFR1 LOXHD1 SLC43A1 GFAP ZNF274 ADO PPP1R14A C1orf52 TMEM175 ABCB4 ASPNAT BEGAIN BANP ART5 KY ZNF260 PRSS36 PDLIM4 SP6 RHBDF1 TBCD AGAP2 OPLAH F7 KCNE1 ITGB4 TLX2 SOBP ACSF2 SYTL1 CEP104 IZUMO4 LPAR5 GASK1B FAM53B NXPH2 TMEM51 CLIP2 PKD1 BLCAP POU2F3 NAV3 EVX1 TBX4 ZFPM1 PCDHGA4 TFCP2L1 MAP3K11 COL11A2 YJEFN3 RASSF4 ZXDC IGDCC4 RAB4A CD2AP RIPPLY3 ATP1A2 ABAT GLI2 ALX4 GORASP2 SPEG PCDH9 SEMA6B CARHSP1 HOXB3 DLL1 PFKFB2 APOA5 EHMT2 ITIH5 RPL23 BMP1 SPMIP5 PLPPR2 TP73 VAV2 VANGL2 NECTIN4 KCNA6 NOL4L CDH20 ABTB1 CRIP2 AGAP1 KIRREL3 POMGNT1 PCDHB15 MFGE8 SLC52A3 TNXB FSCN2 SLC1A4 WNT7B SNX3 NLRP5 WTIP SLC38A11 CACNG4 SLCO2A1 NEURL3 CHRM2 KLHDC8A SSC5D LRP8 DRAXIN UCN TFAP2E RBM24 A1BG GNA12 WFDC1 PON3 ALDH3A1 ELAVL4 PPT2 STMP1 PARD3 FLRT2 CCN1 PALD1 EPHA10 CACNB2 ATP1B1 ALDH1A2 DACT3 SARM1 RHOJ BCL7A CCDC81 KIAA0040 EDNRB CNNM1 SULT4A1 ATP6V0A4 FIGLA GNAS AFG3L2 ACADS STK25 CLDN4 CCDC85C PLXNB2 RNF39 SLC8A3 USP43 CACYBP FRMPD2 P2RX3 TAMALIN GADD45GIP1 ESYT3 RHBDL1 AGBL4 SLFNL1 STRA6 UHRF1 APOLD1 SACK1B PACSIN1 BCAN WNT3 MAPRE3 RARRES2 ADAM30 NFIX TNS3 ESRRG SNCG ZNF837 FZD1 WNT9B ASPG HOXB4 LYPD6B PCDHB10 ARHGAP12 LINGO3 ZNF34 EMP2 SVIL EIF2AK4 RAB5C WIPF3 ENOX1 CCDC47 PPP1R1B RADIL DUSP4 ARHGEF26 ASB1 XXYLT1 LRMDA ULK2 KCNH3 DNALI1 RGMA FHL2 MROH6 DDR1 KLB EXOC3L4 MOV10L1 SDHC ZNF205 NFATC1 CACNA1C APBB1 PTPRN2 NSL1 EPHB1 PLEKHA7 SOX10 RAMP1 TBX1 PARP14 BIK ACTR8 ITM2C CYP26C1 RD3 LHPP CATSPERT LAMP3 NTS SPAG5 PSKH2 FAM110D ZNHIT6 SYNPO ADGRL3 NCR3LG1 TMEM63B SCNM1 PGLYRP2 NOS3 PRDM2 SLC67A1 FBF1 MET GJA3 UPP1 WRNIP1 RFLNA PSORS1C1 RASGEF1A SKI CCHCR1 NXNL1 AP1M2 KCNJ14 RBPMS TRHR GLIS1 PNMA8A PIWIL2 SLC12A8 ACVR1C DHX40 CFLAR PIP4K2A DRD4 NTRK1 NTNG2 OXGR1 DUSP29 SDK1 HILPDA EXOC2 HERPUD2 PNPLA6 MARCKS GGA2 SHD TNFRSF25 HS3ST3B1 APC2 FN3K SPHK2 FAM131B ANKDD1A EPHA4 SNX29 COL6A1 TLL2 CHRD MICA PTPRD RBM43 GUCY1A1 HRC IL11RA ZBTB46 SOD3 LRFN1 RTEL1 ZIK1 CMC2 TSPAN9 DPPA5 POU5F1 TRPM4 RIN2 HTR2A WDR59 SEMG1 CDH1 RBP4 FOXH1 TTPA LMNB2 RPL37 ASB6 GTF3C6 PRKCZ RAI1 PRKG1 KCNIP2 CRTC1 IFFO1 CD6 ESR1 PLK5 CHFR MATN4 BMP4 TMEM70 SCG5 XYLT1 UCMA CHD5 LEFTY1 HYAL3 MRPL48 DTX4 ESYT2 PLAC9 MTARC1 ANO2 DOK7 ALOX12 OTOP3 TRIM14 PDLIM7 CYB5D1 SLC2A7 ANGPT2 DENND2B ARL4C HSF2BP THNSL2 CLDN9 LRRN4 MESP1 CH25H MAD1L1 KCNJ6 FILIP1 DDX20 MPDU1 NCR1 SDSL KRTCAP3 GABBR1 ZNF497 PLD4 CAMTA1 C15orf40 GPR149 BAIAP2L2 EHBP1L1 ZNF836 LGALS2 ASIC2 CNTN1 NR5A2 KCTD1 EPHX1 EPS8L2 TP53I13 TRAIP CFAP61 AP2A2 AS3MT L1TD1 SEMA3C TGFB1I1 LEMD2 CDK15 CENPH FOXA3 MPL GPR25 LAMB2 STX12 GCFC2 GDNF ADAD2 SCN5A DIRAS1 CD177 TMEM232 PRPH2 MPV17L2 GOLGA7B GCHFR ADAMTSL2 NODAL RCBTB1 IHO1 RAP1GAP DYRK1A RASL11B FGFBP1 COCH ISYNA1 IGF1 MON1A CELSR1 STX1A BCL11B PRKAG2 ZFYVE28 COL13A1 ACSM3 NTN5 GH1 CAMK2A SLC44A2 ERICH3 PPP1CB SMAD5 ADCY9 LYSMD4 FOXP2 SIGIRR MDGA1 LAG3 ADGRB1 LOXL2 CHRNA2 PRICKLE1 KLHL1 SLC12A4 SGPP2 SCUBE1 ARHGEF15 COL21A1 SLC9B1 B3GNT6 SLCO5A1 MCF2L ZNF653 TVP23A CCNH SLC25A42 REM1 ERRFI1 IL6 ALDH1L2 HS6ST1 JPH3 FUOM ZC3H12A MUC4 RHOB WDR88 ANKRD37 KCTD12 UCN3 BAIAP2 CER1 UNC5C CFAP251 IL36R TREX1 KRT81 DLG4 DUSP14 TSPAN15 C1QL3 NTN1 FRA10AC1 MGAT5B CDK2AP1 KALRN GIGYF2 NLGN2 BCAR3 MEDAG GOLGA5 CTTNBP2NL HLA-DPB1 NPPC XAF1 LAMA3 CAPZB OBSL1 SUSD6 LEFTY2 STAP2 ZFAND4 ZNF577 YWHAQ SLC12A7 ADAM28 TMEM102 ISG15 DYNC1I1 SASH1 RAB6B FSCN1 DLG2 ENTREP2 KIFC3 HOXA10 WLS ELF1 LGI1 TOR4A ATP11A ZNF516 NRAP TMEM86A ATOH8 PHACTR1 BTNL2 DRC1 CATSPER4 GLIS3 KLHDC7B COL23A1 CTNND2 RCVRN DCLK1 CRB2 LAMC2 SLC39A14 NGF ZNF575 RXRA CALHM6 RASSF9 SCHIP1 TF UAP1L1 TAPBP PNOC VCAM1 BSND MAP3K12 TRAPPC5 SLC25A2 GALNT2 CAMKMT SLC39A3 CNTN4 ANO6 OBSCN NRP2 COPS9 ABHD10 ZNF331 GPER1 ECE2 ZBTB22 KRT12 PDGFA MAPK8IP2 AMDHD1 TAF3 MRGPRF KYNU SIK2 ZNF514 DPM2 DMBT1 PER3 CFAP95 GAS7 CAPSL RBSN STC1 EXOSC2 ZNF536 PER2 NCKAP1 CHST13 MOGAT3 LHCGR DNAJC15 ACTL9 MAN2B1 LILRA4 AQP11 EDN2 CD151 KATNAL2 GJB3 IGDCC3 SLC5A7 CPN1 KCNMA1 KLF11 PAQR5 LIG4 EIF4E PIRT AMZ1 CACNA1A ARHGAP23 HEATR4 NR5A1 C1QL4 FOSB KCP FBRSL1 SHF GGT7 CDC42EP5 ALLC ZMIZ1 HLA-DQB2 NEURL1B GARIN1B CAMKV LSP1 AGPAT3 NT5C1A DHX58 ZYG11B PRDM8 TRIM71 CYP7B1 AXDND1 FAM241B LBX2 INSL3 LMF1 KCNIP4 SLC2A1 RASGEF1C HAPLN1 CALCA MED10 PTPRE CIMAP2 ADAP1 RWDD3 WSCD2 MAST4 MYBPC1 ACTL6B HIGD1A FJX1 IGF2BP1 TSNARE1 CPNE5 NPM2 PEX7 TMEM190 ASB16 DLGAP2 ASCL2 GMDS SEPTIN5 ZC3H14 SCUBE2 ESRP2 FAM47E CTRC CDC50B CD163L1 ZNF491 ADAMTS19 GALP TSSK6 CMYA5 CHLSN ANKMY1 AXL FMN1 ZNF787 GDF10 THEM4 CCDC86 LNX1 CRYL1 RPH3AL ZNF500 DLK1 CDYL SLC5A2 GNB1 IFI44L KLHL29 MINDY4 SYNGR3 CX3CL1 SLC38A4 DNAH1 LMNTD1 HIF3A KCNQ4 H2AC14 AGT ATG16L2 MAPK15 IL7 FAM162A PDE4A VIPR2 PDIA6 SLC35F3 NHSL3 H3C6 ATP5MC2 TNFRSF19 MTSS2 GABRG1 ZNF503 OR2L3 NFIC PLIN5 RTKN CAPN2 TRPV3 ECHDC1 RBM11 F12 FANCD2OS MGAT4C ZNF804B HELZ2 TTLL13 PCDH1 ISLR WHRN TRIL MYORG COL15A1 SYBU PRKAR1B ZAP70 RPL39L RTN4RL2 CD59 CRYAA KCNK7 GFRA4 SPMIP8 PCDH12 CRB3 EFS UBLCP1 ALPL SYN2 TRH COL26A1 TCFL5 SLC5A10 CASZ1 TTBK1 ZNF709 GP1BB CCDC8 SH2D3A TPPP KLHL31 CDH23 PRDM16 CFAP46 B3GNT9 ITGA3 WFIKKN2 DAB1 CACNG6 NAV1 ANO7 NT5DC1 CACNA1B BTBD17 MVB12B GEMIN7 TNFAIP2 TCEA2 VWCE CCDC80 LMTK1 ARHGAP9 PTPRS CCDC60 MSC CNTNAP1 TLE2 CADM4 USP44 SRRM3 NFYA ADRA2A PPFIA3 TNFRSF10A GLUD1 SCT SP7 MED30 RIPOR2 FRMD4A MYO7A MYOZ3 LDB3 GPC5 TMEM240 RILP ZFPM2 SEMA3B TGIF1 SRGAP3 GDF15 RORA PMAIP1 GRM4 ARNT2 GP6 SOX7 HAUS6 RCOR2 MREG ZNF385A GTPBP3 EEF1A2 GBGT1 TRIM7 CKM HHIP WDR97 HSD17B8 DTX1 PLA2G5 CFAP20DC ZSCAN26 TH TBC1D1 FBXO2 COX4I2 UNC5B ATXN1 CA3 ACKR3 FAAP20
